Paper: PMC11723846
Source: Rummagene, which extracts columns of genes from supplementary tables. Genes are given as human symbols even where the study used another organism, and not in the table's order.

Column: 280_2024_4748_MOESM4_ESM.xlsx-Sheet1-ABCB6
Genes (739): SOD2 SNAP29 MARK3 TFE3 VDAC3 TBC1D5 CAPN1 AP1G2 PPP2R2A AP4E1 FKBP8 SGK2 KLHL28 AP2A2 AP2A1 RRAGB CTSB KLHL1 BCL2L1 DNM3 CSNK2B EIF4E1B CDK13 TRAF4 ARHGAP26 YME1L1 ERN2 TNS3 MFN2 EI24 SHC3 EIF4E HARBI1 CDK16 VPS13C KLHL18 ITPR1 TPTE2 RAB7A UGT2B7 WIPI2 NUAK1 HDAC7 NLRP4 RAB12 PRKCG MTMR14 KRT82 CLTC FKBP1A UBB STK26 ARF6 STXBP3 CDKN2A IRS2 KRT79 FOXO1 CSNK1D RHEB PRMT3 CAMK1G SMPD1 SEC23B PRKCB MTMR7 MTMR8 SMPDL3B INS CTSE UBC ERN1 ACTG1 PIK3C2B ABR LCK STK24 RICTOR TBC1D4 FGFR3 RIPK4 CAPN2 RALGAPA1 AMBRA1 AFG2A PPP2R2D EPHB3 SHC1 TRAPPC3 MARK4 CELF5 UGT1A1 MTMR9 RALGAPA2 TELO2 SEC16A TM9SF1 CDK11A ATF4 EXOC6B STK11 SPG7 STX17 WDR5 PPP2R5C RAF1 MAPK3 IRGM ALPG PRKCI PAK5 TM9SF4 MYLK3 EXOC6 TRAF1 JUN ARNT ZFYVE1 TM9SF2 MAN2C1 CAPNS1 HDAC6 SNRNP40 VAMP7 LPIN1 PRKCZ KRT84 CAPN10 TP53INP2 KRT85 PRKAB2 NCOA4 ABL2 ARFGEF1 PNCK CLTA RPS6KA1 CDK5 SPATA13 UGT2B4 ATG9B ARHGEF4 PPP2R2B RYR1 NFE2L1 LATS2 ATG13 ULK2 CLTB EPN3 INSR TFEB RAB9A AP3M1 EIF2AK4 AKT2 NOD1 ARHGAP42 ATG12 IRS1 PREX2 WDFY4 CAMKK2 SIK3 PAK3 EPHA5 MAP4K3 WDR45 SNX1 PLD2 AP1G1 VPS41 CAPN11 UBE2H ATG16L2 VIM WDR45B ATG14 ARHGAP10 RAB5B MITF WDR3 PGAM5 BRSK1 NRAS VPS13A ATG3 UGT1A10 LRBA FOXO3 PAK4 SIK1 E2F2 RALA ATG4A UBE2N VPS33A ABL1 AURKA PIK3CB FBXW7 ALPI RB1CC1 KAT5 NFKBID SH3GL3 ERBB4 PPP2CB PRR5L DAPK1 UBE2J2 TMEM74 AP1M2 CDKL5 EEF1A2 TNFAIP2 PIK3CD TGFBRAP1 BDNF PLCD1 ANKRD44 SBF2 RAB1A RPS6KA4 PRKAA2 KRT72 UBE2D3 STING1 IGF1R TBC1D14 TNIK BNIP3 EPN2 FGFR2 SLC1A5 MAP2K1 CAPN13 KLHL12 PI4KB GAPDHS TBC1D7 TRAF3 ARFGEF2 MAP2K4 ACTA1 GLIPR2 MTMR6 PIP5K1A MLST8 TRAF2 SLC36A4 ULK3 BAG3 CDKL1 GABARAPL1 CAPN12 EIF2AK3 RRAGD EXOC2 SIRT1 CDK17 AP1S3 ARL2 CAPN3 WDFY3 STK38L PIK3CA DNM2 MAP3K6 NTRK2 NLRP8 LAMP1 PIK3C2A RPS6KA3 SLC1A7 KRT75 SIDT1 PRMT8 SNX30 AP3M2 AP1B1 BMAL2 FOS SLC7A10 RYR2 PRKCA ATG2B PAK6 APAF1 NLRP9 EIF2AK2 ACTR3B TSC1 PKN2 PAK2 KRT73 ARNT2 IRS4 SRC KRT6B PRKCE ALK MAP2K7 GOPC KAT6A PREX1 VAMP3 SLC7A6 MAP4K5 TRAPPC2 SAR1A TRRAP ERBB2 VCP UGT2B10 ATG10 VTI1B PPP6C PPP2R3B RPTOR UGT2B17 PPP2R5B ATG5 NFKBIB PTEN TBC1D12 MINK1 KLHL4 MAPK8 PRKAB1 PEX5 WIPI1 MAN2A2 RUBCN SESN2 SESN3 LAMP2 PPP2R2C GABARAP ACAP2 SEC16B PIP5K1C CTSD NLRP14 NAPSA FIS1 BMAL1 BECN1 DEPTOR EIF2S1 AP1S1 PPP2R5D PLD1 PPP2R3A HRAS EIF4EBP3 KRT71 PRKACA MAPK1 RELB VAMP8 ATG7 EXOC3L1 NOD2 ATR TBC1D25 NFKB2 CAPN8 CDK2 MAP2K5 SNRK NFE2L2 UGT1A6 PRKCD ACTG2 VPS18 PGA3 AGFG1 EVA1A EPG5 HSPA1A PPP2CA CTSL PGA4 RRAGA SLC7A11 KRT81 PPP2R1A MARK1 HSPA1L CSNK1A1L UGT2B28 SAR1B ANK2 SEC24B HSPA5 SUPT20H TBK1 TRAPPC6A BRSK2 NFE2L3 PLCH2 KLHL20 PINK1 TM9SF3 KAT6B SLC3A1 MAP1LC3C DAW1 MTM1 AP1AR CTSV MAP1LC3A EXOC1 PKN3 PLCB4 EXOC4 GRAMD1B STK25 TRAPPC8 MAP3K14 PRR5 SH3GLB1 CASP3 RALB KAT8 SQSTM1 SIDT2 ALPP MAPKAP1 DNM1 PPP2R5E MAP1LC3B VDAC1 ATM ACTA2 GFAP DAPK3 CLEC16A MX1 DNM1L PPP1CA PDK1 CAPN9 PPP1CC PRKN GAPDH KRT74 CALCOCO2 TRAPPC10 EXOC3 AKT1S1 PAK1 ULK1 STXBP1 DRAM2 ITPR3 CELF3 YES1 STK4 BCL2 AP1M1 UGT2B15 MAP4K2 TEP1 KLHL17 MERTK CAMKK1 CSNK2A1 AXL SLC1A4 EPHA4 BLK HSPA1B GABARAPL2 TRAPPC6B EPHA2 SH3GL1 POC1B SOS2 MARK2 PIP5K1B TRAF5 EPN1 ANK1 KLHL8 ARHGEF17 HUNK STK36 NFKBIA MAPK10 NVL SEC23A RABGEF1 SESN1 ACTR3 AP3D1 MAPK14 DIRAS3 MYD88 SH3GL2 POC1A SLC36A1 PRKCH FGR VPS45 DES NLRP3 KRT8 RELA RCAN1 ITPR2 MTRF1L INSRR PTPA PPP4C NLRP12 KEAP1 PPP2R3C ALPL EPAS1 RPS6KA6 CAMK2D RAB10 AP2S1 SOD1 NLRP1 TRAF6 AP2B1 NBR1 GRB2 ARHGEF9 NLRC5 EIF4EBP2 REL RAB5C ACBD5 PEX1 HSPA6 HSPA2 KLHL24 KPNA6 IARS1 NPAS2 PLCH1 ANK3 CAPN14 AP1S2 MELK PEX5L VPS33B KSR1 TOMM7 MAP2K2 MAPK7 DNPEP EIF4EBP1 PIK3CG RAB8A ACTC1 ARAF CAMK2B TIGAR NFKBIE KRT6C AP2M1 FGFR1 CAPN5 SCOC CDK1 UGT2A3 STXBP2 KLHL13 TNS2 SLC7A8 SEC24D KRAS CAPN6 STX8 VDAC2 LRSAM1 AP4M1 CELF1 BCR PIP4K2A HDAC5 PLCG1 PIK3C3 TRAPPC4 RPS6KB1 SIPA1L3 RAB5A SH3GLB2 TRAPPC5 UGT1A9 EXOC7 PDPK1 ACTR2 SNX4 SLC1A6 HDAC1 TOR1B SLC1A1 CAMK2G MFN1 TLE5 CHUK ATG4B PRKCQ SLC7A7 ACAP3 NLRP5 NFKB1 EEF1A1 AKT3 EPHB1 ATG4C RUNX1 UBE2A BRAF TECPR1 NFKBIZ VPS39 RET UBE2D2 RRAGC MTMR4 KRT76 CDK18 MAPK15 EIF2AK1 PRMT1 RUNX3 NLRP13 MAN2B1 HIF3A KAT7 WAC TRAPPC9 CAMK1 NUAK2 HIF1A EXOC8 WDR5B ERBB3 PPP2R1B SHC4 ANKRD28 RPS6KB2 RIPK1 NPAS3 SLC1A2 ATG9A SHC2 MYO3A CDKL4 ACTB AP4B1 TRAPPC1 EPHB2 PGA5 SLC7A9 MX2 ATG16L1 GBF1 NBEA NLRC3 UVRAG PRKAA1 RGL1 CDKN1B LYST RAB1B SIN3A KLHL5 MAPK8IP1 STX7 OPA1 TRADD MTMR2 TNS1 VPS16 PKN1 MTOR TSC2 SIN3B KRT5 PA2G4 AKT1 MAP2K3 MYLK UBE2L3 SOS1 RUBCNL OPHN1 HCK EXOC5 LPIN2 VMP1 EPHA3 SLC7A5 HSPA8 NRBF2 E2F1 ANKK1 SIK2 MTMR1 PPP2R5A CAPNS2 EXOC3L4 RAB33B AFG3L2 SEC24C UGT2A1 EGFR KLHL2 MAP4K1 FUNDC1 CSNK2A2 DDIT4 KRT6A SIM2 CAPN7 ATG2A CAMK1D ATG4D BECN2 SLC3A2 HDAC4 RGS19 AFG2B CLOCK TPR CSNK1G2 KRT83 PIK3R4 PRKACB PRKDC NLRP7
